Paper: PMC13111977
Gene lists read by software from the paper's tables and supplementary files (Rummagene). Names were converted to human gene symbols, whatever the organism studied; row order is not kept.

Column: MEN-26-e70147-s004.xlsx-Table_S15-Unnamed_11
Genes (1809): POLR3A, LRPAP1, LASP1, CLASRP, IMP4, GPHN, SEC24B, CIAPIN1, GNB1L, RNF145, KLHL5, NUDT22, SLC66A2, PHF13, TMEM98, KIAA0930, GNPTAB, ING3, NAXE, TMX3, PPP4R4, MED15, TAF2, RFWD3, MBTPS1, LSM4, DNAJB5, MRPS10, RASGRP1, SMAD4, B9D1, CPSF6, TBCD, TCF4, AMDHD2, UGCG, RAB26, ZFP36L2, CZIB, WBP2, CHEK1, RFC4, EIF3D, FAAP24, F13A1, CSTF2, ARL6IP5, DDX31, TIMELESS, BLM, RECQL5, UBR7, NBN, RPS8, POFUT4, NUDT19, CCDC97, NPRL3, ESYT3, GTF3C5, TFDP1, TRAPPC12, CHAC2, AARS1, RGP1, DMTF1, CACYBP, RAB28, CNKSR2, RUNDC1, FUBP3, GAS1, COA6, PPTC7, SLC38A7, STOML2, RNF19B, PGM3, DDX24, PSMD6, PEPD, TAOK1, POLA1, SUGT1, RILPL1, SMG9, RIN2, NDUFA13, STK24, PRKN, CIAO3, YAF2, HLCS, SLC25A27, WDR45, ATP8A1, SCFD1, FUCA1, RAB18, PNO1, STAG2, EML1, SLC16A2, SLC25A11, HELZ, ALDH3A2, SIRT4, TPGS2, UBE2H, METTL6, REEP2, ATRAID, CDC6, HELQ, NRF1, RMND5A, SPSB4, ACTR6, DYNC1I2, GRK3, TTC1, RPL31, ABHD18, GTPBP6, RNF7, RAB39B, MEN1, ERCC1, MCM3, PALS1, PHB2, SI, MED8, MRPS9, MEX3C, CHTOP, CDC50A, BSCL2, PSMD12, STT3B, CYTH1, NR4A2, NCKAP1, SLC35F6, DIS3L, CFAP410, AAMP, ARRDC3, ARHGAP32, RALGAPA2, UCHL5, PDPK1, INTS14, APH1A, FST, COQ7, WDR62, TPTE2, PYM1, DENND1A, GLOD4, GET3, INTS9, TBC1D22B, MARS2, FCHSD2, GNB4, NAA30, COQ10A, ACTR1A, GXYLT2, COG4, OGFOD3, NOP2, CEP97, NEURL4, TBCK, AKTIP, RMC1, ARL3, SLC18B1, API5, ADCK1, METTL3, HYPK, DEGS1, SLC35B4, BRD7, HGD, TFG, ANKRD6, DENND4B, LIMS2, FLII, SNF8, WDR47, CTNNA1, CDC27, ARB2A, YJU2B, AGPAT2, KIF21B, DAZAP2, ICA1, ASCL1, DGKE, ARFGAP1, EMC8, MVK, NUDT3, MMUT, TRAPPC4, CORO7, GSTK1, YJU2, REEP5, NOCT, KLHL8, PHF10, LIG3, JTB, SFT2D2, UCK1, ETHE1, TENT4B, UNC45A, SRCIN1, ILRUN, TINAGL1, PAPSS2, ACBD3, SPR, SMO, NKX2-3, IDI1, STARD7, ARMC8, SLC25A46, ACTR5, PTPN3, UQCC2, STRIP2, LDLRAP1, TRMT10A, PIGQ, RBX1, UFC1, OXNAD1, FGF17, NKX2-2, MIF, EMG1, MRPL28, RAD54B, MCRIP2, PGLS, TJP2, SLC35B2, PLPP6, PDE7B, C2orf42, LAMTOR1, SPAG9, LMAN1, TARS1, SOX2, HIPK1, EAPP, SDAD1, SEPSECS, PDE6D, ARPC1B, FERRY3, STK16, SOX21, UVRAG, FTSJ1, C9orf78, ABHD4, CCN1, ALKBH5, URM1, LMBRD2, SAMM50, NTMT1, CTTNBP2NL, ATP6V1A, PPP2R5D, XRN1, RFT1, NPY1R, BET1L, IFT46, QTRT2, NOM1, TMEM169, IRF2BP2, VAPA, DOK2, SNX21, JAGN1, NMRK1, SRRT, RELCH, BCAR3, MIF4GD, GOT2, COX6A1, CRLS1, SNUPN, NASP, TGFBRAP1, BRPF1, GOLPH3, YIPF6, SBF1, FBXL4, USP6, IRS1, MAN2B1, ADHFE1, MAD2L1, TTC38, SEL1L, PIK3R3, ACTR3B, MYORG, TUBD1, GSR, RAP1GAP, MED13L, VANGL1, PEX10, NDUFA5, PPIE, DCTN6, SPRY2, GAR1, PDK2, ACADVL, JADE2, ARRB1, SAMD12, DHRS7, GTF2H4, HAPSTR1, TMEM9, TNS3, HOXA5, RAB4A, MRTFB, DHPS, EIF2B4, COQ9, GTF2A1, CNOT8, ODC1, LRRC58, AKAP17A, UBE2QL1, ZDHHC8, CCND3, FANCM, MEPCE, RWDD4, KLHL3, GPD1, HBS1L, AASDHPPT, CCDC12, LSM1, SPG7, PWWP2A, AMY2A, RHPN2, ALDH7A1, COPS8, CCDC85C, KLF13, TMED6, KIAA0513, DNAI1, FBXO9, GTF2H2, SF3B6, AQP12B, BOK, IARS2, CHAF1A, ATP6V1F, COPS3, CASZ1, ELOVL7, LHPP, FOXJ2, EIF4EBP2, CDC45, ZNF503, SLC6A3, TFIP11, VTI1A, FBXW7, USP45, NDUFAF7, SLC12A9, TOMM40L, WDR48, MRPL32, SCOC, SUPT6H, NSUN2, PPP4R3B, ARCN1, BLTP3B, HMGB1, PRMT9, EIF3L, EXOSC3, VPS72, ITPKA, GRB14, CPSF2, NCOR2, C1D, RHOT2, DEPDC5, DCLRE1B, GULP1, CLTA, TWF1, SPATA20, PDZD2, SURF6, TSPAN7, WWC1, NOC2L, RFFL, RNFT2, PSMA1, TIMM13, FIGNL1, FBXL20, NATD1, PPP1R8, MLST8, MRI1, DNAJC22, NTN1, RAB21, LSM12, CTSF, MDH1, ABITRAM, SOX14, UBTD2, MRPL17, TMEM41B, PTPMT1, PSMD10, NCK2, WASHC1, NNT, ERGIC2, GATD1, TCP11, SUPT5H, FAM8A1, PCGF3, FAM13A, UNC119, PARD6B, CORO1C, MBD2, EIF3H, GTF2H3, MED20, DDX46, UCP3, RHBDL3, ADO, RAB32, ATPAF2, CPEB1, INTS6, RCN2, E2F7, TXNDC5, GCDH, TRMT5, NDUFB3, NADK, EDEM1, PI4KA, PRKAR1A, NDUFB10, CSNK1G2, WDR13, POGLUT2, NUBP1, ABAT, NEMF, PRMT3, WWOX, PPID, CLPP, HTR1A, XPR1, NIP7, MTMR12, MVD, HMCES, TSR3, TVP23B, IPO5, WTAP, CCDC50, NUCB2, UPF3B, TM9SF2, ELMOD1, ECSIT, DUSP19, COA8, ICMT, SEC14L1, CD36, KLC4, AMOTL1, ORAI2, DCAF5, UBA2, MED19, KRR1, ATOSA, LPGAT1, ATP1B1, PIN4, GPAA1, PRPF40A, BMS1, TDG, TXN2, RNMT, DPH1, MTA1, NEDD8, FUZ, RECQL, DCPH1, DNAAF6, AGL, HCFC2, TYW1, MICALL1, SAMTOR, HELLS, ATP13A2, PDAP1, EIF6, COPA, MRPL21, TNKS2, ENKD1, RAD54L, MAEA, PGK1, MRPL15, AMDHD1, WDR26, APBB2, SLC25A36, PPM1J, CWC27, EXTL3, SARM1, CDC73, HEY1, SLC37A1, POLK, MRPS35, TRIM71, RBMS1, JAK2, SULT1C4, EEIG1, POMGNT2, ACTR2, TSFM, PMPCA, GTF2E2, USH1G, SUMF1, MXI1, LDAH, FKRP, PFDN4, SNRNP40, MRPS2, MUTYH, GK5, DIS3, ESRRB, RNGTT, POLE2, TNPO3, BCKDK, JMJD4, AGFG1, VPS33B, TRIP4, BAP1, MPDZ, STEEP1, PDIA4, ARHGAP39, MEMO1, SEMA5A, ISYNA1, GYG1, NKIRAS1, BRWD3, SPDEF, ATP5PB, NDUFB11, MRPS23, AASS, OGT, PRKRIP1, ATF3, INTS13, SAMD8, TNNT2, MSL1, RPL28, RPF2, ANKRD39, PPP2CB, MRPL51, RNF20, COX10, NOS1AP, TXNL4B, CYB5R3, EPHA5, TMEM147, NR2C2AP, DDX3X, INTS2, SYN3, ITFG1, WDR59, ATP7B, DNAAF10, LYAR, LRRC18, MED7, NPFFR2, UTP18, RUNX1, CNOT11, SIK3, PMVK, SHMT1, SMARCA5, TMEM184C, MRPS7, TTPAL, NHLH2, TMCO4, WDR33, NPRL2, ZFYVE28, NMD3, VPS54, PHF14, TMEM245, UBTF, SYK, FUT3, GBF1, MCF2L, NPHS1, OTOP3, CDC16, HMGCR, EOGT, MLYCD, SLC24A4, DENND11, MTHFS, FZD5, GLI2, C6orf136, EXOSC8, MPI, VARS1, VPS33A, MCM2, DRAP1, NDUFA8, BICC1, COX6B1, IVD, NEK1, ALKBH6, SLC12A1, LMF2, CHP1, ANKRD49, DDX49, NFIB, LIN9, TOB1, AVL9, PISD, CCAR1, RBM17, MFN2, KLF15, SMPD2, PHKG1, MFSD11, SLC39A3, MPND, RAB14, RRAGB, BTBD6, NPEPL1, MFAP1, NOMO1, MARK1, ARG2, KATNA1, PSMB7, QNG1, GGPS1, VPS28, CDC7, FAF2, APIP, FKBP15, RPGR, CPT1A, NADK2, ZRANB1, OSTF1, CAB39L, PAFAH1B1, NPAS3, CHN1, CEP20, MAFG, HNRNPM, ATAD3A, POU2F1, INIP, CWC22, SCAMP2, FKTN, UPF1, ABRA, FMO2, CSRNP3, MIOX, PHTF1, RBM8A, CCDC47, DUSP16, ITPK1, MAF, SS18, SETMAR, HSDL1, ASH2L, DCLK1, SOX4, USP5, RIOK2, MGAT1, NAGK, TBC1D20, PDCD6IP, NAA20, METTL13, TRMT61A, DNAJC25, CHMP4B, MIDN, STARD3, KLF7, TRAPPC3, SLC25A1, HSPBAP1, SQOR, IBA57, RAB6A, KHDRBS3, FHDC1, MIMS1, GAPVD1, OSBP, DPYS, SMC1B, QTRT1, ATG5, LYPLA1, YTHDC2, PPFIBP2, RTKN2, MTFMT, PUS7, TAF13, RNF115, CLOCK, RSRC2, DNAJC13, TRMT11, SHC3, HS2ST1, MELTF, AGTPBP1, IFT172, VEPH1, SMARCC1, ATP5PF, MAST4, RPIA, IFT88, GDAP1, ALDH6A1, MAPDA, TTC7B, COX15, BUD13, DRGX, PPP6C, WDR74, SLC25A38, TMEM35A, POR, WDR20, ACVR1, FHOD1, PSMD3, VRK1, BBS1, SSH3, DUS4L, AFG1L, ANAPC4, SZRD1, BMPR2, PSMC3, FKBP5, SDC2, NOP16, SCYL1, AP3M2, RDX, CDO1, POMK, TPK1, TIMP3, TTC39B, CPSF4, MRPL22, ZFYVE1, PTPN11, CAPN7, SCP2, NKX2-1, RPL13, PGRMC1, KCNQ1, SLC26A11, INTS1, TTC28, BEST3, RNF121, UFSP2, REL, FOSL2, EPRS1, FAM43A, KIAA0319L, EPB41L4B, FZD7, KATNB1, MYO18B, KCMF1, SLC13A4, FBXO45, RFC5, HDAC2, MINDY2, GPX4, AP2M1, ATP5PO, XPOT, CENPA, GRK6, TBC1D25, TEX261, RNF103, TBC1D10B, PRICKLE2, MRPS11, SEC11A, UBE2W, LENG9, SGK1, KLHL17, RAPH1, TBC1D16, SND1, WASF1, PCMT1, CMTR1, TBC1D23, WSB1, ADAM17, FBXO3, GOSR2, IFT22, SNX13, DAP, LRBA, UFD1, MRPL23, KCNK1, GGT1, HYOU1, FAM76B, SHMT2, SNX8, ARL2BP, MALSU1, KCTD16, SOCS7, ZNF622, ASAP1, FRMD6, TBCC, KDELR2, LARGE1, CUX2, GRN, SLC25A51, PIK3C3, IFT122, CEP41, MCCC1, CIAO2B, CETN1, DENR, PMPCB, DRG1, SORL1, NFRKB, LYSMD1, CEP43, FRMD5, DLL4, INTS7, TRNAU1AP, MRPL24, PIK3C2A, ABCF1, SLC61A1, PTPRN, TSC22D2, RAB23, SBDS, BCS1L, COPG1, PATL1, SPCS3, ZNF598, CHID1, AIMP1, CCNB1IP1, EVI5L, CFAP52, SLC35F4, EAF1, GAB1, SNRK, FMN2, MRPS18B, RPL36, SLC35G1, MRPS18A, SUZ12, BBS4, RAD1, HLF, GLRA3, GTF3A, TATDN1, USB1, TCF25, MCC, CDC25A, PPP1R2, OSBPL9, TIGAR, GNB5, NCOA2, PTPRZ1, MIOS, PDHA1, HVCN1, CERK, TMEM86A, LRRC47, BCKDHB, NTHL1, PRPF4, TUSC3, DNAJC24, FIBP, ERGIC1, U2SURP, MTX2, SACM1L, EMC10, EED, ABR, AP1M1, ARFGAP2, CREBL2, MADD, DYM, RPUSD1, GUSB, COPS2, CCT4, TIMM23, PLK2, ST7, KHDC4, HSD17B10, YTHDF2, IDH3G, EXOC1, ADSL, FOXN4, LSM3, TMEM115, UPRT, UBFD1, AKAP10, NUMB, TSHR, SELENOP, ARHGAP29, GOSR1, RFX4, NIPAL1, DIMT1, COLGALT1, LMLN, ESCO1, NELL2, COG6, MTMR6, MED29, UBIAD1, FBP1, BTBD7, MECOM, SPTAN1, ZNHIT6, CERS5, ADCY5, ELMOD3, METTL4, GLS, INHBB, GET4, RBM25, TAMALIN, FOXB1, UTP20, ARPC4, VPS8, PINK1, BPNT1, DDOST, PAN2, BCDIN3D, FNDC3A, PXDN, VPS26C, GINS2, PQBP1, SRP9, ANKIB1, ABHD16A, XYLB, SLCO5A1, PUS10, TCF24, DMAP1, METAP1, DNAL1, MTERF3, LATS1, EIPR1, TRMO, ZFYVE19, GAL3ST1, SGMS1, PRKX, PDE2A, CMPK1, PACS1, UBQLN1, FAIM, DCTN2, UBE2S, PSMD7, PDHB, MCU, MRPL40, PPP1R3B, CTU1, WDR55, INTS4, WWP1, PDSS2, RNF144A, WDR19, MRPL14, HSP90B1, AFG3L2, NIF3L1, HSPA12A, ETS1, PAAF1, CHAC1, MAPK13, PIGU, MTAP, RNASEH2A, SSBP1, LTA4H, GAS2, RNF113A, DDX23, SPECC1L, XXYLT1, RPN2, BNC1, DDI2, AMD1, BCHE, MLEC, RBBP5, FNBP1, CDC40, PEX19, NUP107, FAM219A, COX5A, AP1B1, AIPL1, SDE2, SLC12A8, UTP25, CILK1, DNTTIP1, JARID2, ARFGEF1, EDF1, KLHL20, PRDX6, BTG1, LARP6, GIPC3, ANKRD13C, CRCP, MSRB3, PIM1, EDEM3, BMP4, NKX3-2, PPCDC, DDX6, USE1, CSGALNACT1, BMAL1, MCFD2, FAT4, SNX5, GCAT, DSTYK, DPH2, URI1, MLLT6, MRPL48, UGDH, DVL3, SCAPER, PRKCSH, LUC7L3, MGAT4B, PTPRR, RASA1, METAP1D, TSPAN5, SIRT1, SDR39U1, BORCS6, OSGIN2, TMEM67, DNAJC8, HOXC4, UQCRFS1, SLC4A1AP, ARHGDIA, GNPAT, MAP2K3, LHX3, B3GALNT2, PPP1R13B, BTBD1, UMPS, ADAM10, MRPL44, ATXN3, NDUFB8, CHD5, TMF1, DCUN1D1, MRPL16, NUDC, LRRC59, RAB5A, CLUH, RFX7, SDF2, SIRT6, DBNL, LSM14A, SYF2, ASB13, EIF3K, BLOC1S1, UBE2G2, PLCL2, LMNB1, EZH1, CLTC, EEF1AKMT2, IVNS1ABP, TMEM230, LRRFIP2, EDEM2, ERCC6, HEBP2, COG8, PITRM1, SNX27, SYS1, SELENOT, AGAP3, MAF1, LACTB2, FANCL, GHITM, GLUD1, UNC79, RBM47, HGS, WDR11, RPTOR, MEF2C, COMMD4, DUSP3, NAA35, DXO, SOD2, KIFAP3, GALNT7, HS6ST1, PLEKHG1, APPL1, MON1A, ATP5F1C, GCK, GRAMD1B, ACOX2, PSMD2, INPP5F, SKOR2, OSTC, ZNF341, DYRK1A, COMMD2, SLC44A1, PPM1K, BSDC1, RAB8B, ADSS2, PEX11B, ABL1, DHX35, GPN1, SRPRA, CARS1, ELAVL1, ARFGEF3, BLTP2, SCMH1, UBR5, E2F4, KCTD5, GFER, SPHK1, NPDC1, ZUP1, WHR1, NUBP2, FOXO3, NDUFAB1, ABCB10, PRDM1, MMADHC, CFAP20, DUS1L, CYBRD1, MYRF, PKP4, CAPRIN1, AHCY, CISD3, ADRM1, MRPL13, SH2B2, DISP1, WAPL, DARS1, USP20, CD9, MYO1H, OSR2, ZFPL1, TBX3, DAP3, DPP8, MOCS3, MIER3, FGFR1, DEF8, TACC1, CTDNEP1, AHCYL1, COP1, MOGS, TRAF4, RARS1, ANKRD50, CSNK2B, ATG7, ABCA2, NFIL3, UBAC2, DOCK9, IFT80, EXOC6, SPAG7, HSDL2, UBA5, NSUN4, IDUA, ASS1, SSR3, SLC32A1, CDKAL1, DTWD2, ARPC5, MND1, DDX42, MGAT2, RPS10, RPN1, HTATSF1, PRPF6, MRPS22, HSPA14, LRRC57, RPL18, IWS1, HIKESHI, COX11, MTMR9, PRPF19, DERL1, MTIF2, PEDS1, KIDINS220, FGD5, ABCE1, EIF3G, DBT, MED6, HSPD1, KDM6A, ETFB, SLC1A2, SLC30A1, BCAP31, RABGAP1, YME1L1, ASCL4, PIGH, RBM15B, KLHDC4, XPO7, PI4KB, COX18, PLAG1, PNPLA8, UBR1, COX4I1, U2AF1, PFDN1, CCDC22, CDK5, FAM151B, SRP54, DHFR, ABCD4, RPRD2, SLC25A20, NEDD9, SNRPA1, SAMD4B, GABPB1, RSBN1, IFT52, RRP7A, CDC14A, UTP11, MSH2, SYNPR, SALL1, SPPL3, NUDT14, WDR89, USP47, TMEM70, CD109, WIPI2, CPTP, TBCB, DHX37, GFOD1, POU6F2, LRRC4C, CSRP2, ZFYVE21, FAM32A, NUDT16, NEUROG1, NAPG, TMEM87A, CAPZB, UROD, NAE1, TSLIG1, ANAPC2, RPL22, ATP9A, ELF2, WDR83OS, GATAD2A, CTNNAL1, MCM6, SOBP, MED17, EXOC8, GID4, CTDSP1, WDR7, TAGLN3, RIOK1, KRTCAP2, EBF2, HCCS, OPLAH, CSK, MRPL30, AK3, TBL2, DICER1, SOX10, CAV1, MRPS28, PRRX2, ELAC2, FAF1, FEM1B, CCDC28A, SGSM3, TM9SF3, EIF3F, RRS1, ITM2B, TM2D3, CRHBP, TMBIM6, UBXN7, NACA, RAD21, TXNRD3, SAMD5, COXFA4, SLC35C1, RAX, COPE, ACTR8, KCTD10, TTBK2, PTCH1, WDHD1, VPS18, AMFR, RPL4, SIX4, EVX1, PRKAA1, FRG1, EIF2B3, NDUFS2, FAH, BIN3, PDIA6, UBE2T, CBLL1, SEC63, PCIF1, DPAGT1, EXO1, POLE4, IGF2BP3, TRAPPC1, ERP44, FERMT2, SNX10, WDR24, RFX3, SURF4, ORMDL1, PDIA5, DIAPH1, COTL1, CELF2, STMN1, GINS3, SYT11, NDUFB7, GPATCH3, SEC62, RCE1, ABCB7, CSTF3, LIAS, TRIB2, SLC2A8, POLD3, ARHGAP17, RCBTB1, TRAPPC6B, DYNC2LI1, EFTUD2, TBC1D8, YTHDC1, NAA40, PCBD2, ZSWIM6, NME5, SLC25A17, CCNY, TMOD1, PLD4, SLC30A7, P3H1, EMX2, USP31, VPS53, CDH23, RNF141, NAXD, CSNK2A2, MRE11, RDH14, BICD1, BBX, RAE1, SDHD, RNF170, CHMP1B, ATL2, DHX15, RPL6, RPLP0, TMEM68, PFDN2, MCM8, PDCD10, RASSF1, RPL7, TRIP13, MRPS18C, RAB34, ARHGAP1, VPS50, MFNG, MDH2, PRDM10, GCLM, NUP58, MRPS25, IP6K1, CACFD1, PLD6, MIX23, SLC13A5, WNT16, FBXO40, MAN2A1, SGPP1, IFRD1, PHB1, ADCK5, HSD17B2, CERT1, DNAJB2, PAQR4, CPSF1, TIMM9, CNPY3, DMC1, FBXO38, SLC29A1, SPO11, ZNF277, ZC4H2, BRDT, TSR1, PROP1, GLG1, OVOL1, SPG21, DERL2, REXO1, PARG, ARL5B, SMARCD2, MSTN, HSCB, RPS26, MTG2, CCT6A, LSM8, PEX6, MTSS1, WDR36, CSTA, EFNB2, RUSF1, SPAST, PSMD13, ADRA1B, BCL11A, TMEM243, EMC2, ZCCHC4, ESF1, BLOC1S2, PCNA, LARS1, ILKAP, BMP2K, DYRK2, UXS1, PPIL1, ZNRF2, CALU, PPME1, UBE3B, LSM2, TTC5, FHIP2A, METTL14, PSMC1, RBL1, CSDE1, SUOX, CHMP2B, HNF4A, LZIC, DCTN5, UGGT1, MFSD12, TBP, HNRNPR, B9D2, SULF1, DRAM2, USP54, GFUS, MNAT1, CTR9, NIM1K, EIF3M, ZNHIT3, METAP2, GMPS, METTL5, PARD3, ULK3, CRYAB, PKD2, GUCY1B1, CANT1, SNU13, SMU1, KANK1, TSPAN9, CREB3L2, GPATCH11, DCUN1D3, FNTB, CCT8, NHERF2, PRDX4, NGDN, FOXF1, ATP5F1D, GUK1, DPM1, PXK, RAB43, TIMM22, PPP2R2A, GTPBP4, STRAP, TDO2, VAT1L, DNAJC7, GDPGP1, NKX1-1, IMMP1L, PSMG4, RASSF2, CDC20, EMC1, SRGAP1, NTAN1, TENT5A, AMACR, TMEM205, ATAD2B, TTK, FAAH2, ALG9, PES1, NDUFB5, RBM28, DAGLB, DSCC1, SGSH, USP14, KCNK12, LIPT2, FGFR1OP2, GALK1, GTPBP1, PSMA5, UCKL1, RBKS, NABP2, VAPB, ZC3H10, PA2G4, SOCS6, PUF60, COX5B, IMPDH1, HIF1A, SYAP1, TMEM198, POLR2G, POP4, PREB, CHKA, BRAP, TBCE, SLC25A28, DPY19L1, SDCBP, OTUD5, EIF3B, MPP7, RNF10, COMMD9
